Paper: PMC13675245
Source: Rummagene, which extracts columns of genes from supplementary tables. Genes are given as human symbols even where the study used another organism, and not in the table's order.

Column: 41419_2026_9260_MOESM3_ESM.xlsx-heatmap_reorder_cluster_scale_r-Target
Genes (174): ADAM12, ADARB1, ADRA1B, ADSS1, AKR1B10, AKR1B15, AKR1C1, AKR1C2, AKR1C3, ANO3, ANXA10, ANXA3, ASS1, BDNF, BIRC3, BMAL2, BSG, C1orf116, CA12, CALB1, CCL2, CCN5, CDCP1, CDKN2C, CEACAM1, CEACAM6, CFD, CLDN2, COL17A1, COL4A6, CPLX2, CRISPLD1, CXCL1, CXCL10, CXCL11, CXCL3, CXCL5, CXCL8, CXXC5, DACT2, DCLK1, DEPDC7, EFEMP1, EHD4, ELOVL3, EPCAM, EPHX1, ETS1, F2RL1, FADS2, FAM167A, FAM20C, FBLIM1, FGA, FGB, FGFBP1, FGG, FOXC1, FST, FSTL4, FXYD2, FXYD3, FZD4, GADD45B, GCHFR, GDA, GJB3, GLP2R, GMDS, GNG4, GRAMD1B, GSTM4, HAS3, HCN2, HDAC4, HGD, HHIPL2, ICAM1, IFI27, IFI44, IGFBP1, IGFBP3, IGFL1, IL1R2, IL6, INA, ITGA2, ITGB2, JAG2, JUN, KRT14, KRT16, KRT19, KRT6A, LAMA3, LAMC2, MAL2, MEGF6, MICOS10-NBL1, MMP2, MSRB1, MUC1, MYEOV, MYRF, NCALD, NCF2, NOTCH3, NR4A2, NT5E, NTS, OLR1, PALM2AKAP2, PCDH10, PCDH7, PDK4, PDZK1IP1, PECR, PGM2L1, PHLDB1, PKDCC, PKP2, PLA2G4A, PLK2, POLR3G, PRIMA1, PRR5L, PTGS2, RBP4, RGCC, RGS2, RIGI, RND3, RTN4RL2, S100A14, SAA1, SAMD11, SCNN1A, SDCBP2, SERPINB5, SH2D3A, SH3BP5, SLC16A3, SLC39A8, SLC6A14, SNORC, SOCS2, SOX17, SPAG4, SPINK6, SPINT1, SPX, STARD4, STEAP1, STK26, TCIM, TCN1, TGFA, TGFB2, TGM2, TM4SF4, TMT1B, TNC, TNFAIP3, TRIM31, TSPAN1, TSPAN12, TYMP, UGT1A6, UPK1B, USH1C, VAV3, VGF, ZBED2, ZNF114
